Source: Rummagene, which extracts columns of genes from supplementary tables. Genes are given as human symbols even where the study used another organism, and not in the table's order.

Genes (13): CD19 CD27 CD274 CD4 CD44 CD80 CD86 CD8A FOXP3 MRC1 PDCD1LG2 PTPRC SELL
Column: fimmu-15-1512543.nxml-Table_3-Antigen

Paper: PMC11769938
